Paper: PMC5345621
Gene lists read by software from the paper's tables and supplementary files (Rummagene). Names were converted to human gene symbols, whatever the organism studied; row order is not kept.

Column: JCMM-21-697.nxml--Chemokines
Caption: To further investigate how CYP26A**1**  Chemokines were significantly changed in uteri from the Cyp26a1‐MO knockdown mouse modelCXCL2CXCL1CCL2CCL24CXCL5CCR1CCL9CCL3CCL8CCR3CCL28
Genes (10): CCL2, CCL24, CCL28, CCL3, CCL8, CCR1, CCR3, CXCL1, CXCL2, CXCL5
